Paper: PMC11786899
Gene lists read by software from the paper's tables and supplementary files (Rummagene). Names were converted to human gene symbols, whatever the organism studied; row order is not kept.

Column: mmc1.xlsx-Table_S2-Unnamed_15
Genes (18): KLF17, DPYD, CHL1, LPAR3, MGLL, SDC3, LMOD1, ALX3, NFIA, CTH, HIPK1, GPR157, KYAT3, ATG4C, TNFRSF14, UBE4B, ST7L, MOV10

Column: mmc1.xlsx-Table_S2-Unnamed_16
Genes (17): LPAR3, ST7L, DPYD, LMOD1, ALX3, SLC41A1, CTH, MOV10, PCDH7, EHBP1, UBE4B, KYAT3, SLC3A1, SRGAP3, ZBTB20, MGLL, ALKAL2

Column: mmc1.xlsx-Table_S3-Unnamed_15
Genes (262): AGBL4, YIPF1, THADA, LMOD1, MSH6, SOCS5, WASF2, PDE4B, PPIH, PDZD2, BABAM2, FER1L5, TREX1, MTOR, CTNND2, ST18, SNAP91, GALM, ESPN, BMPR1B, TAX1BP1, FGGY, NCKAP5, C1QTNF12, CFAP221, IL38, TXNRD3, RSPO1, PDCD6IP, ULK4, TPMT, CELA2B, CCNL2, CLCA1, ZNF697, TMEM163, RASAL2, C2orf76, HIPK1, ZBTB8A, TESK2, BACH2, RPP40, CEPT1, DHRS3, NSG1, AIRIM, CHN1, HIVEP3, C2orf78, SLC9A9, CTSS, UBE4B, TMEM131, TRIB2, DHX57, NHSL1, ANXA4, PALMD, ITGB3BP, MOV10, CLSTN2, RHD, FUBP1, VAV3, PKP4, GPR157, MAST4, UBR3, AAK1, CNTN6, SLC6A11, RASGRP3, SCN5A, FAM194C, EML4, MAML3, PLPPR4, LRRC40, C1orf105, PHTF1, FLT1, DDX1, SSBP2, SLC6A9, EFR3B, SOS1, CLSTN1, CFAP74, CMTM6, ATG4C, NEGR1, NT5DC2, FAM163A, MPPED2, ADD2, EVC2, EIF2B3, DNAJC11, STXBP5L, MGAT4A, COL11A1, HADHA, NBPF3, MYOM3, TUT4, PTPRU, NFIA, KCNN3, MTFR1L, LRRN1, ITGA9, ST6GALNAC5, ZNF644, CNKSR1, CDH12, ALX3, WDPCP, FAF1, KCNH8, HDAC9, MGLL, TPO, PRKCZ, IWS1, LRRTM4, QSOX1, YARS1, EPHA6, TBCK, COX17, PCDH7, CCDC85A, BIRC6, EML6, OSBPL9, GLIS1, CRMP1, SLC9C2, CNOT11, SRGAP2B, SLIT2, DPP10, R3HDM1, USP48, KLF17, TRIM2, MTF2, VSNL1, ATG3, LDB2, TNFRSF14, ARID1A, GBE1, TMCO4, LMNB1, ST7L, NTNG1, KYAT3, LPAR3, CFAP45, SLC9A1, CENPF, ALK, CTNNA2, ZSWIM5, EPHB2, ARHGEF16, SLC35E2B, MYT1L, DPYD, DNAJC27, KAZN, CAMTA1, CTH, CUL9, LIN7A, SUMF1, ITSN2, PATJ, HYCC1, FHIT, CHL1, TNR, PADI3, SKI, UCK1, PRRC2C, ATRIP, UBE2U, COL6A5, ZNHIT6, NSUN7, CDC42, S100A16, ACOT7, SEC22C, GADL1, LY75-CD302, STK32B, ARL15, EVC, LRP1B, PNPT1, MAP4, KALRN, PEX14, LIN28A, EPB41L5, HSD17B4, SLC9B1, VPS13D, ATXN7L2, TBC1D5, TMEM51, CSMD2, DAB1, ROS1, DYSF, GREB1, NEK10, CNTN4, SYN2, CHD5, RNF220, SDK1, ROBO1, NGF, KIF1B, MEGF6, ARPP21, AK5, PDZRN3, FPGT-TNNI3K, ADGRL4, SPIN1, OXNAD1, LTBP1, PLXNA2, SDC3, GRIK2, TACR1, COPA, SYCP1, MAP3K5, PRDM16, MFN2, RAP1GAP, WWTR1, USP24, ARSJ, KPNA6, ARHGEF10L, VIT, NLRC4, C1orf185, CAPZA1, NUAK2, SCLT1, TRIT1, ABL2, AHDC1

Column: mmc1.xlsx-Table_S3-Unnamed_16
Genes (262): PLCXD2, KDM1B, ME1, C1orf159, UNC5C, LEPR, TNR, KALRN, EVC, PATJ, EPHB2, SPOCD1, DPH5, UBE4B, ERC2, TACR1, HSPB7, CTH, CTNNA2, CAMTA1, DFFB, NPHP4, THEMIS, GADL1, CDC42, AGTRAP, BTF3L4, ZFYVE9, ARL6IP6, RAB10, THADA, EPHA6, PNPT1, PTP4A2, AHDC1, EYA3, CFAP100, UBR3, SLC41A1, AAK1, MSH6, EMX1, STK40, MYT1L, MYH15, ATP6V1C2, CLSTN2, PDZRN3, SLC9B1, LRP1B, VGLL4, ABLIM2, KCNH8, FUCA1, VSNL1, LCLAT1, ZNF644, AGBL4, STRN, NEXN, CFAP299, USP24, FPGT-TNNI3K, NASP, DPP10, FOXO6, PLOD1, TMA7, CRYBG2, NSG1, MRPL20, ALKAL2, SLC3A1, SPAG16, CCT4, MYO3B, ANTXR2, SFMBT1, SELENON, YIPF1, DHX30, NBAS, TTC27, CLIC4, ANKRD17, TPMT, C4orf33, SNX7, MAP3K5, CAPZA1, ALK, MAGI3, DNAJC11, WASF2, AK5, WDR35, ACOT7, LPAR3, EVC2, RUMY2, SDK1, HIVEP3, HSD3B2, RHCE, ANXA4, LTBP1, ZMPSTE24, ROBO1, MCM9, MAML3, VAV3, RASAL2, ATXN7L1, SLC9A2, TBC1D1, SSU72, LRRTM4, PADI2, CNTN4, GNB1, ZDHHC13, CCDC85A, MMD2, KYAT3, SENP7, CELA2B, MOV10, CACNA2D3, PALMD, TUT4, LYPD1, TMEM51, SUMF1, YBX1, SLC30A2, FHIT, C2orf76, KCNN3, EIF4G3, HDAC9, ZRANB3, RNF103-CHMP3, DPYD, FBXO42, NEK10, VPS13D, KAZN, SLC9C2, ZBTB8A, ZNF638, SLC35F6, LMOD1, SRGAP3, PDE4B, MTMR14, PPIE, ZBTB40, PADI3, PDCD6IP, KPNA6, NUP210L, SRGAP2B, TMEM156, ZSWIM5, HDAC1, CEPT1, FKBP5, KCNJ10, EHBP1, TSGA10, NFIA, EIF2B3, OSBPL10, DNM3, FAM194C, SCN11A, ST7L, NEGR1, PLXNA2, EPS8L3, CHD5, LY75-CD302, PADI6, LMNB1, NGF, HORMAD1, IGSF11, CTNNBIP1, GPN2, NCKAP5, TMEM163, PEX14, NOD1, DAB1, ANKRD30BL, LRRC41, SLC9A9, QPCT, TBCK, SKI, SLCO6A1, NUDC, PRDM16, LRRC7, CCDC30, DDAH1, PRXL2B, ALX3, SMC6, GRID2, COX17, CEP350, SYPL2, ZBTB20, CD48, RUNX3, MBD5, ULK4, PCDH7, DCDC2C, IGSF21, TRNAU1AP, CDYL, BACH2, FGGY, MGLL, VIPR1, HIP1, MFN2, POMT1, KCNIP4, MTOR, AXDND1, C1orf185, SUMO1, EFHB, WDPCP, GULP1, RAP1GAP, SLC6A9, GREB1, DIPK1A, PKP4, PRKCZ, SLC6A1, ITSN2, SAMD11, FAM114A1, ABL2, CSMD1, KCNQ4, ROR1, CD2, ERI3, MGST2, NTNG1, DVL1, ZNF362, DLEC1, VSIG8, NUAK2, IL38
